Paper: PMC12571900
Gene lists read by software from the paper's tables and supplementary files (Rummagene). Names were converted to human gene symbols, whatever the organism studied; row order is not kept.

Column: 41590_2025_2299_MOESM5_ESM.xlsx-Fig_2d_Up_in_KO_IPA_URA-Upstream_Regulator
Genes (995): AAMP, ABCA1, ACAT2, ACKR2, ACOD1, ACSL3, ACVR1, ACVRL1, ADA, ADAM17, ADAR, ADARB2, ADCY1, ADCY3, ADCYAP1, ADGRE2, ADH5, ADIPOQ, ADM2, ADORA2B, AEBP1, AFM, AGER, AGO1, AGT, AHR, AIMP1, AIRE, AKAP10, AKT1, ALK, ALOX15, ALYREF, ANGPT2, ANLN, ANXA1, ANXA6, APC, APCS, APOE, APOH, APP, AR, ARG2, ARHGAP21, ARHGAP35, ARID1A, ARID2, ARNT2, ARPC1B, ARRB2, ASXL1, ASXL2, ATAD3A, ATF4, ATG16L1, ATG3, ATIC, ATN1, ATP6V0A1, ATP6V0A2, ATP8A2, ATXN3, AXIN1, BACE1, BANF1, BAX, BAZ1A, BCL11B, BCL2L11, BCL3, BCL6, BCOR, BGLAP, BHLHE40, BID, BMPR2, BRAF, BRCC3, BRD4, BSCL2, BTK, BTNL2, C1QA, C3AR1, C5, C5AR1, C9orf72, CACNA1A, CALCA, CAMKK1, CAPRIN1, CARD9, CASP1, CASP4, CBFB, CBL, CBX5, CCL3, CCL5, CCL7, CCN1, CCND1, CCPG1, CCR1, CCR2, CCR3, CCR5, CCRL2, CD2, CD200, CD209, CD247, CD274, CD276, CD28, CD38, CD40LG, CD44, CD47, CD5, CD5L, CD83, CDC42BPB, CDH3, CDK19, CDK2AP1, CDK4, CDK5, CDK5R1, CDK9, CDKN1A, CDKN2A, CDKN3, CEACAM1, CEBPA, CEBPB, CEBPD, CELSR3, CERS3, CGA, CGAS, CHKB, CHRNA1, CHUK, CITED2, CLDN7, CLEC10A, CLEC12A, CLEC1B, CLEC4A, CLEC7A, CLIC4, CLK1, CLK4, CLOCK, CLPP, CMTM4, CNTF, COL18A1, COL4A3, COL5A1, COLQ, COMP, COP1, COPS4, CREB1, CREBBP, CREM, CRHR2, CSF1, CSF1R, CSF2, CSF3, CSGALNACT1, CSRP3, CST3, CTBP1, CTBP2, CTNNB1, CTR9, CTSB, CTSE, CTSZ, CX3CL1, CXCL13, CXCR5, CYB5R4, DAG1, DBX1, DCSTAMP, DENR, DGAT1, DGKE, DICER1, DIO3, DIXDC1, DLL4, DLX1, DMD, DNAJA4, DNASE2, DOCK2, DOCK8, DOP1B, DRD2, DRP2, DSCAML1, DUSP1, DYSF, EBF1, EBI3, ECI1, EDN1, EFNA1, EGF, EGFR, EGLN1, EGLN2, EGR1, EGR2, EGR3, EHMT2, EIF2AK3, EIF2AK4, EIF3J, EIF4B, EIF4G2, ELAVL1, ELOVL3, ELOVL5, ENDOG, ENG, ENPP7, ENTPD1, EP300, EPAS1, EPO, EPOR, ERBB2, ERBB3, ERFE, ERG, ERN1, ESR1, ESR2, ESRRA, ETS1, ETS2, ETV1, ETV3, ETV6, ETV7, EVA1C, EXT1, F13A1, F2, F2RL1, F3, FAAH, FABP1, FABP2, FADD, FAF1, FAS, FASN, FBLIM1, FBN1, FBXO22, FCGR2A, FEM1A, FEN1, FFAR3, FGF1, FGF10, FGF18, FGF2, FGFR2, FHL2, FKRP, FLCN, FLNA, FLT3, FLT3LG, FN1, FOS, FOSL1, FOXA1, FOXA2, FOXC1, FOXC2, FOXF1, FOXO1, FOXO3, FOXO4, FOXP3, FTH1, FUNDC1, FURIN, GABARAP, GABARAPL1, GABARAPL2, GABRA2, GAPDH, GATA1, GATA2, GATA3, GATA6, GBX2, GDF11, GDF2, GFI1, GHSR, GJA8, GLA, GLB1, GLI1, GLI2, GLUL, GNA11, GNAQ, GNMT, GPD1, GPNMB, GPR151, GPR174, GPS2, GRB10, GRIN3A, GRK2, GRN, GSE1, GSK3B, GSTO1, GZMB, H2BC17, HAVCR1, HBB, HBEGF, HCST, HDAC1, HDAC10, HELQ, HERC1, HERC2, HGF, HIF1A, HIPK2, HIVEP1, HMGB1, HMOX1, HNF1A, HNRNPA2B1, HNRNPU, HOXA10, HOXA3, HOXD13, HPS1, HRAS, HSPB1, HSPB8, HTT, ID2, ID3, IDH1, IFIH1, IFITM1, IFITM3, IFNA2, IFNA4, IFNAR1, IFNB1, IFNE, IFNG, IFNL1, IFNL3, IFNLR1, IGF1, IGF1R, IGF2BP3, IGFBP5, IHH, IKBKB, IKBKE, IKBKG, IKZF1, IKZF4, IL10, IL10RA, IL13, IL15, IL15RA, IL17A, IL17RA, IL18, IL1A, IL1B, IL2, IL21, IL27, IL27RA, IL2RA, IL32, IL33, IL4, IL5, IL6, IL6R, IL7, ILF3, IMMT, INHBE, INPP5D, INSC, INSIG1, INTS13, IPMK, IPO9, IRAK1, IRAK4, IRF1, IRF2BP2, IRF3, IRF4, IRF5, IRF6, IRF7, IRF8, IRF9, IRGM, ITGA1, ITGA5, ITGA6, ITGB1, ITGB2, ITGB3, ITGB8, ITPR2, JAG1, JAK1, JAK2, JAK3, JAM2, JDP2, JUN, JUNB, JUND, KAT2A, KCNJ2, KCNJ6, KCNK13, KCNN4, KDM1A, KDM8, KHDRBS2, KIF17, KIF1B, KIT, KITLG, KL, KLF11, KLF15, KLF2, KLF3, KLF4, KLF6, KMT2D, KRAS, KRT17, KRT3, LAMA4, LAMB2, LAMC3, LAMP2, LCN2, LCP2, LDB1, LDLR, LEF1, LEP, LEPR, LGALS1, LGALS3, LIF, LILRA2, LIPA, LIPE, LIPG, LLGL1, LMF1, LMNA, LMO2, LPCAT1, LPCAT3, LPIN1, LRP1B, LRP2, LRP5, LRP6, LRRFIP2, LRRK2, LTB4R, LTBR, LTF, LY6K, LY96, LYN, M6PR, MAFA, MAFB, MAFF, MAP1LC3B, MAP2K1, MAP3K7, MAP3K8, MAPK1, MAPK14, MAPT, MASTL, MAT2A, MAVS, MBD3, MC1R, MCAT, MED13, MED6, MEDAG, MEF2A, MEIS1, MEOX2, MERTK, MET, METTL4, MEX3A, MGA, MITF, MKNK2, MLXIP, MMP10, MMP11, MMP7, MMP9, MNT, MOG, MSC, MSTN, MTOR, MTTP, MUC1, MVP, MYB, MYC, MYD88, MYF6, MYOC, MYOF, MYOG, NAMPT, NCOA5, NDRG3, NEDD9, NEIL2, NEU3, NEUROG1, NF2, NFAT5, NFATC1, NFATC2, NFATC4, NFE2L2, NFIC, NFKB1, NFKB2, NFKBIA, NFKBID, NGEF, NKX2-1, NKX2-3, NLRC4, NLRP12, NLRP3, NLRX1, NODAL, NOG, NONO, NOS3, NOTCH1, NOTCH3, NOX1, NPC1, NPC2, NPM1, NQO1, NQO2, NR0B2, NR1D1, NR1H3, NR1I2, NR2F2, NR3C1, NR3C2, NRAS, NRG1, NRIP1, NSUN6, NTF3, NTHL1, NTN1, NTRK3, NUPR1, OAT, ODC1, OGA, OPRK1, ORAI1, OSBPL2, OSCAR, OSM, OSTF1, OSTM1, OTC, OTUB1, OTUD6B, OTX2, OXTR, P2RX1, P2RY6, PARP1, PARP14, PARP9, PARPBP, PAX2, PAX7, PBX3, PCGF2, PCYT1A, PDCL3, PDE11A, PDLIM2, PDX1, PDYN, PEBP1, PELP1, PF4, PFKFB3, PFKL, PGR, PHACTR1, PHEX, PHIP, PIBF1, PIGR, PIK3CA, PIK3R1, PIKFYVE, PIP5K1C, PIWIL4, PKM, PKP3, PLA2G1B, PLA2G2D, PLA2R1, PLCG1, PLCG2, PLCL2, PLEKHA1, PLEKHA2, PLG, PLK2, PLK4, PLN, PLP1, PLXND1, PMP22, PNISR, PNPLA7, POLA2, POLDIP2, POLG2, PON1, POR, POU2F2, POU5F1, PPARA, PPARD, PPARG, PPARGC1A, PPARGC1B, PPIF, PPIP5K1, PPP1CA, PPP1R14B, PPP1R15B, PPP1R18, PPP2CA, PPP3CA, PPP3R1, PRDM16, PRDM8, PRG2, PRKAA1, PRKAG3, PRKCA, PRKCI, PRKD1, PRKD2, PRKRA, PRL, PRNP, PROK2, PROZ, PSEN1, PSMA2, PSMB11, PSMC4, PSMD6, PSMG1, PTEN, PTGER4, PTGES3, PTGS2, PTH, PTPN11, PTPN22, PTPRC, PTPRD, PTX3, QKI, RAB7B, RABGEF1, RACK1, RAD21, RAET1E, RAG1, RARA, RARB, RARRES1, RARRES2, RB1, RBPJ, RC3H1, RC3H2, REL, RELA, RELB, RET, RETNLB, RFNG, RGMB, RGS10, RGS2, RHO, RIGI, RIN1, RIPK2, RLN2, RNASEH2A, RNASEH2B, RNF138, RNF181, RORA, RPL18, RPSA, RPTOR, RRAS2, RUBCN, RUNX1, RUNX3, RXRA, RXRB, S100A8, SAA1, SALL4, SAMSN1, SASH1, SATB1, SCAF8, SCAP, SCARB1, SCD, SCGB3A2, SCRIB, SCUBE1, SELENOK, SELENOS, SELP, SELPLG, SEMA3D, SEMA7A, SENP1, SENP3, SENP5, SENP6, SERPINA1, SERPINB7, SERPINE1, SGPL1, SH3BP2, SH3KBP1, SIAH1, SIAH2, SIGIRR, SIM1, SIN3A, SIN3B, SIRT1, SKI, SKIC2, SKIL, SLC15A4, SLC25A13, SLC38A5, SMAD3, SMAD4, SMARCA4, SMARCA5, SMARCC1, SMC3, SMCHD1, SMPD1, SMPX, SNAI1, SNCA, SNTB1, SNX9, SOAT1, SOCS1, SOCS3, SOD1, SOD3, SORL1, SOST, SOX10, SOX2, SOX3, SOX4, SOX5, SOX8, SP1, SP110, SPARC, SPI1, SPIB, SPIRE1, SPP1, SPRING1, SPRY2, SQSTM1, SREBF1, SRPK3, SSTR2, ST6GAL1, STAG2, STARD3, STARD4, STARD5, STAT1, STAT2, STAT3, STAT4, STAT5A, STAT6, STEAP3, STING1, STK40, SWAP70, SYVN1, TAFAZZIN, TAL1, TASL, TBK1, TBX21, TCF3, TCF4, TCF7L2, TCL1A, TENM1, TERT, TET2, TET3, TFAP2C, TFAP4, TFEB, TFPI, TFPI2, TGFA, TGFB1, TGFB2, TGFB3, TGFBR2, TGM1, TGM2, TGM3, TGM5, TGM6, TGS1, THEMIS2, THRAP3, THRB, TIA1, TICAM1, TIGIT, TIMP3, TIPE1, TIRAP, TLR3, TLR4, TLR7, TLR9, TM7SF2, TMEM120A, TNF, TNFAIP6, TNFRSF11B, TNFRSF1A, TNFSF11, TNFSF12, TNFSF13B, TNK1, TNRC18, TOLLIP, TP53, TP63, TP73, TPH1, TRAF2, TRAF3, TRAPPC4, TREM1, TREM2, TREX1, TRIB2, TRIB3, TRIM24, TRIM38, TRIM5, TRIM50, TRIM6-TRIM34, TRPC1, TRPS1, TSC1, TSC2, TSC22D3, TSSK3, TTC39B, TTK, TUB, TWIST1, TYK2, UBAP1, UBE3B, UBR5, UCP1, UNC5B, USP13, USP18, USP19, USP22, USP33, USP8, VAMP1, VASP, VCAN, VEGFA, VHL, VIP, VIPR1, VSX2, VTN, VWF, WNT3A, WNT4, WNT5A, WT1, XBP1, XRCC5, YAP1, YTHDF2, YWHAZ, ZBTB10, ZBTB16, ZC3H11A, ZC3H12A, ZC3H18, ZEB1, ZFP36, ZFPM1, ZIC1, ZNF24, ZNF282, ZNF319, ZNF366, ZNF598, ZNF608, ZNF704
